Paper: PMC3752636
Gene lists read by software from the paper's tables and supplementary files (Rummagene). Names were converted to human gene symbols, whatever the organism studied; row order is not kept.

Column: cln-68-08-1079.nxml--Gene
Caption: any tegumentary involvement. The most relevant clinical characteristics of these patients are summarized in **Table 1**  Genetic and clinical profiles of the 41 patients diagnosed with Noonan syndrome and Noonan-related syndromes. The syndrome column shows the clinical diagnosis of the patients; the gene column contains each gene; the mutation column contains the pathogenic alteration in the product of the genes; and the clinical characteristics column shows the most relevant clinical features of each patient, including age and gender, and tegumentary involvement is in brackets. Note that patients with no tegumentary involvement are indicated in boldPTPN11RAF1SOS1KRASBRAFSHOC2
Genes (6): SHOC2, SOS1, KRAS, BRAF, PTPN11, RAF1
